Paper: PMC10591672
Gene lists read by software from the paper's tables and supplementary files (Rummagene). Names were converted to human gene symbols, whatever the organism studied; row order is not kept.

Column: NIHMS1933916-supplement-5.xlsx-Selected_GO_Term-group
Caption: statistical significance. Transcription factors from each module are indicated. See also Data S3 and **S4**
Genes (5): C3 C5 C4A C2 C6
